Paper: PMC8357267
Source: Rummagene, which extracts columns of genes from supplementary tables. Genes are given as human symbols even where the study used another organism, and not in the table's order.

Column: fonc-11-700528.nxml--Unnamed_0
Caption: correlated with the clinical outcome of ccRCC patients after adjustment for confounding factors ( **Table 2**)  The cox proportional hazard model of CBXs and six tumor-infiltrating immune cells in ccRCC (TIMER)B_cellCD8_TcellCD4_TcellMacrophageNeutrophilDendriticCBX1CBX2CBX3CBX4CBX5CBX6CBX7CBX8
Genes (8): CBX1 CBX2 CBX3 CBX4 CBX5 CBX6 CBX7 CBX8
